Paper: PMC8554867
Source: Rummagene, which extracts columns of genes from supplementary tables. Genes are given as human symbols even where the study used another organism, and not in the table's order.

Column: 12885_2021_8839_MOESM2_ESM.xlsx-Table_S2-Unnamed_2
Caption: and targeted sequencing of 54 genes recurrently mutated in myeloid neoplasms (Tables 3 and **S2**)  Additional file 2: Table S2. TruSight Myeloid Sequencing Panel results. Table S3. Expression values (FPKM) for expressed protein coding genes. Table S4. Gene sets. Table S5. Correlation of upregulated genes (Table S3) with FOXM1 (FPKM)
Genes (20): ASXL1, CDKN2A, DNMT3A, EZH2, FBXW7, FLT3, GATA2, GNAS, IDH2, JAK2, KIT, KRAS, NOTCH1, PTEN, PTPN11, RAD21, TET2, TP53, U2AF1, WT1

Column: 12885_2021_8839_MOESM2_ESM.xlsx-Table_S4-Table_S4_Gene_sets; 12885_2021_8839_MOESM2_ESM.xlsx-Table_S5-Unnamed_1
Genes (146): ARHGAP11A, ASPM, ASPSCR1, ATAD2, ATP5MC1, ATP6V0E2, BAG2, BIRC5, BSPRY, BUB1, C9orf40, CBX1, CBX5, CCDC14, CCDC34, CCNA2, CCNB1, CCNB2, CDC20, CDC25B, CDCA8, CDK4, CDKN3, CENPF, CENPM, CEP55, CHTF18, CKAP2L, CKAP5, CLUH, CSE1L, DDX11, DTYMK, ERGIC1, FANCG, FOXRED2, GART, GBGT1, GLB1L, H1-3, H1-5, H2AC11, H2AC12, H2AC13, H2AC14, H2AC16, H2AC21, H2AC25, H2AC4, H2AC8, H2BC11, H2BC13, H2BC18, H2BC5, H2BC9, H3C10, H3C11, H3C14, H3C2, H3C3, H3C7, H3C8, H4C1, H4C13, H4C4, H4C9, HADH, HAGHL, HELLS, HMBS, HMGB2, HOXA10, HYI, ID3, ITPRIPL1, KIF11, KIF18B, KIF20A, KIF22, KIF23, KIFC1, KNSTRN, KNTC1, KRTCAP3, LBR, LMNB1, MAGEH1, MARS2, MCM8, MKI67, MOCS2, MRPS2, MTHFD1, NCAPD2, NCAPD3, NCAPG, NEK2, NME1, NME4, NOP56, NUDT15, NUP155, PCYOX1L, PDZD11, PFAS, PGRMC1, PHF7, PLK1, POLD2, PRC1, PRDX2, PRR3, PSMA5, PSRC1, RCCD1, RFC5, RNASEH2C, SAPCD2, SHMT1, SIGMAR1, SKA3, SLC16A1, SLC25A37, SLC29A1, SMIM10, SNRNP35, SPAG5, SPC24, SSBP1, TACC3, TAF6, TCF19, TENT4A, TIE1, TIMELESS, TMEM106C, TMEM97, TOP2A, TPX2, TRAP1, TROAP, TTF2, UBE2C, UNG, UQCC2, ZC3HAV1L

Column: 12885_2021_8839_MOESM2_ESM.xlsx-Table_S4-Unnamed_1
Genes (41): ADGRE2, CALHM6, CCDC186, CDC42EP3, CSGALNACT2, CSRNP1, DYNLT4, EFNB1, EHD1, EMP3, ESRRA, FAM50B, FLNA, GPR132, HSPA5, IDS, IL6ST, KIAA1191, KLF13, KLF9, LAPTM5, LOX, MR1, NLRP6, PLEKHO2, PPP1R15A, RAB39B, RBM7, RNASEL, SERINC1, SERTAD1, SH3BGRL3, SHF, TICAM1, TMED5, TRAF3IP2, UQCC4, WNT1, YRDC, ZKSCAN4, ZNF200

Column: 12885_2021_8839_MOESM2_ESM.xlsx-Table_S4-Unnamed_2
Genes (178): ABTB1, ACSL1, ADGRE3, ADGRG3, ALOX5AP, ALPK1, ALPL, AMN1, ANXA3, APMAP, AQP9, ARG1, ARHGAP25, ARHGAP9, ARRDC3, AZU1, BASP1, BAZ2B, BCL2A1, BCL2L15, BCL6, BPI, BTNL8, CAMP, CCDC125, CD177, CDC42SE1, CEACAM1, CEACAM3, CEACAM4, CEACAM6, CEACAM8, CEP19, CEP63, CFLAR, CHI3L1, CLC, CLEC17A, CMTM1, CRISP3, CSF3R, CST7, CTSG, CXCL8, CXCR1, CXCR2, CXCR4, CXorf65, CYP4F3, CYREN, CYSTM1, DAPK2, DEFA4, DENND3, DNAAF11, DOCK5, DPEP3, ELANE, ELAPOR1, FCGR2A, FCGR3A, FFAR2, FPR1, FPR2, G0S2, GCNT7, GDPD3, GHRL, GK, GLT1D1, GNG2, H2BC21, HCAR2, HSPA6, HYCC2, IFIT2, IFIT3, IFITM1, IFITM2, IFRD1, IGF2R, IL18RAP, IL1R2, IL1RAP, IL2RG, ISG20, ITGAX, KCNJ15, KDM6B, KRT23, LCN2, LITAF, LPAR2, LRRK2, LTB, LTF, MME, MMP25, MMP8, MMP9, MPZL3, MS4A3, MSL1, MTHFS, MXD1, NABP1, NADK, NAMPT, NCF4, NDEL1, NEDD9, NFIL3, NIBAN1, NKG7, OLFM4, PACSIN2, PELI1, PGGHG, PGLYRP1, PHOSPHO1, PI3, PPP1R12B, PPP1R3B, PRDM1, PRG2, PRG3, PROK2, PTGS2, RESF1, RFLNB, RICTOR, RNASE3, RNF24, ROPN1L, RPS6KA5, RRAGD, RUBCNL, S100P, SEC14L1, SLC6A6, SLPI, SMCHD1, SOD2, SORL1, SPAG9, SRPK2, ST6GALNAC2, STEAP4, STX3, STXBP5, SULT1B1, SVIL, SYNE2, TAF7, TAGAP, TAS2R40, TCN1, TDP2, TECPR2, TLR1, TLR10, TLR6, TMEM154, TNFAIP6, TNFRSF10C, TREM1, TSPAN2, UBALD2, UBN1, UBR2, UBXN2B, VCPKMT, VNN2, XPO6, YPEL3, ZDHHC18, ZFYVE16, ZNF117

Column: 12885_2021_8839_MOESM2_ESM.xlsx-Table_S4-Unnamed_3
Genes (230): ADA2, ADAM9, ADGRE1, ADPGK, AGFG1, AHNAK, AHR, ALDH2, ANG, ANXA1, ANXA2, ANXA5, AOAH, AP1S2, APLP2, ATP6AP2, C19orf38, C1orf162, C3AR1, CALML4, CAPN2, CAPNS1, CASP1, CCNY, CCR2, CD14, CD163, CD300E, CD300LB, CD33, CD4, CD44, CD48, CD68, CD74, CD86, CEBPG, CHP1, CLEC12A, CLEC4A, CLEC4D, CLEC6A, CNDP2, CNIH4, COMMD9, CRIP1, CSF1R, CTSB, CTSC, CTSH, CTSZ, CX3CR1, CYBB, CYP1B1, DERL2, DIAPH2, DMXL2, DPYD, DPYSL2, DRAM2, DUSP6, EFR3A, EIF4A1, EMILIN2, EMP3, EPB41L3, ERP44, EVI5, FBP1, FCN1, FGD2, FGD4, FIG4, FKBP15, FUCA1, FXYD6, GABARAP, GAPT, GAS7, GASK1B, GCH1, GDAP2, GIMAP1, GIMAP4, GIMAP5, GIMAP7, GIMAP8, GLUD1, GM2A, GNS, GPR137B, GPR65, GRK3, HAVCR2, HERPUD1, HEXB, HIGD2A, HLA-DMA, HLA-DRA, HLA-DRB1, HLA-DRB5, HMOX1, HNMT, HOOK3, HVCN1, IFI30, IFT20, IL10RA, IL6ST, IRAK3, IRAK4, IRF8, ITFG1, JCHAIN, KLF4, KYNU, LACTB, LAPTM4A, LGALS1, LGALS2, LPAR1, LPAR6, LRP1, LRRC8C, LTA4H, LY86, MAN2B1, MANBA, MAP3K1, MARCHF1, MCUB, MEF2A, MFSD1, MGST1, MPEG1, MS4A4E, MS4A6A, MS4A7, MTM1, MYO1G, MYOF, NAAA, NAGA, NCOA3, NFKBIA, NPC2, NSF, OAS1, OAS2, OS9, OTULINL, PCGF1, PDK4, PDP1, PDXK, PID1, PLA2G7, PLP2, PLXNB2, PPT1, PRKACA, PSAP, RAB9A, REEP5, REL, RHOU, RIC1, RMC1, RNASE6, RNF135, RNFT1, RTN1, S100A10, S100Z, SAMHD1, SAT2, SCIMP, SGPL1, SHTN1, SLC16A6, SLC31A2, SLC35A1, SLC36A4, SLC39A11, SLC7A7, SMARCD3, SMCO4, SMIM14, SOAT1, SPTSSA, ST3GAL5, STAT2, STX12, STX6, TASL, TATDN3, TGFBI, TIAM1, TK2, TMED5, TMEM167A, TMEM170B, TMEM176A, TMEM176B, TMEM243, TMEM60, TMOD2, TNFAIP8, TNFSF13, TNFSF13B, TNFSF8, TPP1, TRIM38, TRIQK, TRPS1, TXNDC11, UBE2E2, UBL3, UBXN11, VCAN, VIM, VPS13C, WARS1, XRN2, YWHAB, ZDHHC20, ZDHHC7, ZEB2, ZFAND5, ZNF438

Column: 12885_2021_8839_MOESM2_ESM.xlsx-Table_S4-Table_S4_Gene_sets_1
Genes (179): AASDHPPT, ACP6, AGPAT5, AKR7A2, AMER1, ANGPTL4, ATAD3A, ATP5F1B, BCAS2, C21orf91, C4orf46, CACYBP, CAD, CALU, CBX5, CCDC6, CCT7, CCT8, CDC16, CDC73, CDK2AP1, CENPP, CETN2, CFAP298, CHCHD4, CKS2, CLNS1A, COASY, COPRS, COQ9, CTPS1, DCUN1D5, DDX19A, DGCR6, DKC1, DLAT, DPY30, DRG1, DTD1, DTYMK, DUT, DYNLRB1, E2F6, EBNA1BP2, EEF1E1, EIF1AX, ENOPH1, ENY2, ETFA, ETFB, EXOSC7, EXOSC8, FAM3C, FARSB, FIGNL1, FTSJ1, GALNT2, GEMIN2, GEMIN6, GID4, GPN3, GSPT1, GTF2F2, GTF2I, HDAC2, HIKESHI, HMGB3, HMGN5, HSDL2, HTRA2, IDH3A, ILF2, ILKAP, IMP3, KDELR2, KLHL27, KRTCAP2, LAMP3, LYAR, METAP2, MRPL18, MRPL35, MRPL39, MRPL41, MRPL42, MRPL44, MRPL45, MRPL50, MRPL51, MRPS16, MTF1, MTF2, MTFP1, MTX2, MYB, MZT2A, NAA10, NARS2, NDUFA9, NDUFAF4, NDUFAF5, NDUFB2, NDUFC1, NIFK, NOP58, NUDT19, NUDT3, NUDT5, OCRL, ORC2, OSTC, PA2G4, PABIR2, PCBD2, PDCD2, PDE6D, PEBP1, PHKB, POLR2H, POLR3K, PPAT, PPP1R3E, PSME3, PSMG2, PTGR3, PTPRS, PTTG1, PXMP2, RAD1, RBM14, RFC4, RPS27L, RRP15, RRP8, RRS1, RSBN1, RWDD4, SDHAF4, SELENOI, SEPHS1, SERBP1, SERF1A, SFXN1, SKIC8, SLC16A1, SLC25A37, SLC35A1, SLC68A1, SMS, SMYD2, SNRPA1, SSBP3, ST13, STRBP, SUCLG1, SUCLG2, TASP1, TEX30, THAP12, TIMM17B, TIMM8A, TMED5, TMEM186, TMEM69, TMX4, TRIM37, TRIM45, TRMT2B, TTC4, TXNRD1, TYMS, UBQLN4, USP14, UTP11, UTP18, VKORC1, WDR36, XPOT, XRCC6

Column: 12885_2021_8839_MOESM2_ESM.xlsx-Table_S4-Unnamed_5
Genes (330): ACTR2, ADAP2, ADD3, AK8, AKNA, AMPD3, ANXA1, ANXA7, AP1G2, AP2A2, APH1B, APOBEC1, APOBR, ARHGAP30, ARPC2, ATOSA, ATP13A2, ATP7A, B4GALT1, BCL10, BMF, BST1, BTG1, C16orf54, C1orf54, C5AR1, C6orf120, C9orf72, CALCRL, CAMTA2, CCDC88B, CCDC9, CCM2, CCNL1, CCNL2, CCR2, CD244, CD300A, CD300C, CD300LF, CD80, CD99, CDC14B, CDC42, CDK11B, CDK9, CFLAR, CKAP4, CLEC4D, CLEC4E, CLEC7A, CLN3, COL1A1, CORO1B, CPEB2, CREB3, CREBRF, CRISPLD2, CSF1R, CSK, CSNK1G1, CTDSP2, CTSB, CWC22, CYBB, CYLD, CYP4F2, DDI2, DGAT2, DNAJB14, EIF5A2, EPS8, EPSTI1, EVI2A, FAABTP, FAM13B, FAM76A, FDFT1, FILIP1L, FKBP15, FPR1, FPR2, FTH1, FYB1, FYCO1, GCNT2, GDI2, GNS, GOLM1, GPCPD1, GPNMB, GPR18, GPR35, GPR65, GRK6, GRN, GSAP, H2AC17, H2AC25, H2BC10, H3-3A, HAAO, HACD4, HAPSTR1, HCFC1R1, HCK, HERC4, HERPUD2, IFI16, IFNAR1, IFNAR2, IFT122, IKZF1, IL13RA1, IL6ST, INPP5D, IPCEF1, IQGAP1, IRF5, ITGAL, ITGB5, KCNH3, KIAA0232, KIAA0513, KIF3B, KLF13, KLF3, KLHL41, KMT2C, KMT2E, LARP4B, LCN2, LEPROT, LILRB3, LILRB4, LITAF, LMO4, LRPAP1, LRRFIP1, LSP1, LTF, LYN, LYZ, MAF1, MALT1, MAP3K1, MAP3K8, MAP3K9, MAPK13, MAPK7, MARCHF1, MARF1, MCL1, MED15, MFSD6L, MIER1, MKNK1, MKRN1, MLXIP, MMP8, MPEG1, MPP7, MPPE1, MSN, MVD, MYADM, MYH9, MYO9B, NADK, NAPSA, NCOA3, NEK9, NF1, NFKBIZ, NIPA2, NISCH, NPC2, NR2F6, NR3C1, NSD3, NUPR1, OLFM4, OTOA, PABPC1L, PAG1, PCMTD2, PDE4B, PFKFB4, PHF20L1, PHLPP1, PICALM, PIK3AP1, PIK3R6, PILRA, PITPNA, PLCG2, PLCL2, PLD4, PNPLA8, PNRC1, POLB, PPP4R1, PPP4R3B, PRAM1, PRR13, PSME1, PSME2, PTGER4, PTPN1, PTPRC, RAB8B, RAF1, RALGPS1, RASSF5, RBFA, RBM42, RELB, RELT, RFFL, RIN2, RIPK1, RNF141, RNH1, RRBP1, RTN4, SAMD8, SAMD9L, SAMSN1, SAMTOR, SAT1, SCAND1, SEC16A, SENP6, SF3B1, SFXN5, SH3BGRL, SH3BP5, SH3GLB1, SIK3, SIRPB1, SKIL, SLA, SLAMF9, SLC11A1, SLC12A6, SLC12A9, SLC15A3, SLC25A28, SLC30A7, SLC31A2, SLC37A3, SLC38A6, SLC44A1, SLC71A1, SMAD4, SNAPC3, SNRK, SNX10, SOAT1, SPIRE1, SQSTM1, SRPRA, SSH2, ST3GAL5, STARD3, STARD5, STARD9, STK10, STX17, SYNJ1, SYTL3, SZT2, TBC1D14, TBC1D23, TCP11L2, TGM2, THEMIS2, TIPE2, TLR2, TM2D2, TM9SF2, TMEM106A, TMEM131L, TMEM140, TMEM154, TMEM219, TMEM243, TMEM268, TMEM71, TMOD3, TMSB10, TNRC6A, TOR1AIP1, TP53INP1, TP53INP2, TPD52, TPM4, TPST2, TREX1, TRIM34, TRIM5, TRIO, TRPS1, TSEN34, TSLIG3B, TTC14, TTC7A, UBE2H, UBE2J2, UBP1, UNC93B1, USP7, VAMP4, VMP1, VPS37C, VPS54, VTA1, WIPF1, XDH, XPO6, YPEL3, YWHAZ, ZBP1, ZBTB20, ZC3H11A, ZFP36L1, ZNF263, ZNF513, ZNFX1, ZSWIM8

Column: 12885_2021_8839_MOESM2_ESM.xlsx-Table_S4-Unnamed_6
Genes (200): AIMP2, ANP32E, AP1G1, APOLD1, ARF6, ARHGAP11A, ARHGAP11B, ARL4A, ARL6IP1, ASPM, ASXL1, ATAD2, ATF7IP, AURKA, AURKB, BRIP1, CALM2, CCDC85C, CCNA2, CCNB1, CCNB2, CCNF, CCNG2, CDC20, CDC25B, CDCA2, CDCA8, CDK1, CDK19, CDKN2D, CDKN3, CENPA, CENPF, CEP192, CEP55, CHEK2, CIT, CKAP2, CKAP2L, CKAP5, CNIH4, CNOT1, COX8A, DCLRE1C, DEPDC1, DEPDC1B, DLGAP5, DNAJB14, DTYMK, DYNLL1, DYNLL2, DZIP3, EIF2AK3, EIF3B, EMC9, ENC1, ESPL1, FAM110A, FAM111A, FAM53C, FBXL20, FBXO5, FKBP2, FNBP4, FZR1, GAS2L3, GBA1, GPSM2, GRK6, GTF3C5, H1-10, H2AC11, H2AX, H2AZ1, HJURP, HMGB2, HMMR, HNRNPA2B1, HP1BP3, HSPA13, HYLS1, INCENP, IP6K2, JPT1, KBTBD2, KDM4A, KIF11, KIF14, KIF18A, KIF18B, KIF20A, KIF20B, KIF23, KIF24, KIF2C, KIFC1, KNSTRN, KPNA2, KPNB1, LBR, LGALS1, LMNB1, LSM5, MAD2L1BP, MAFB, METTL13, MIDEAS, MIS18BP1, MKI67, MTMR14, MXD3, MZT1, NAV2, NCAPD2, NCAPH, NEK2, NEURL1B, NFYB, NUCKS1, NUF2, NUP98, NUSAP1, ODF2, OSER1, PAK4, PARPBP, PCNT, PDK2, PGP, PHF19, PI4K2A, PIF1, PIM1, PIM3, PIMREG, PLA2G15, PLK1, POLG, PPM1B, PPP1R10, PRC1, PTGR3, PTTG1, RAB8A, RACGAP1, RBBP5, RCCD1, REEP4, RFWD3, RND1, RNF26, RNFT2, RRM2, SACK1D, SCLT1, SF3B3, SFPQ, SGO1, SKA2, SMAD3, SNIP1, SNX5, SPAG5, SPC25, SRSF5, SS18, STK11, STK17B, SUN2, TACO1, TAF5, TAF8, TGIF1, TIPE1, TMBIM6, TMEM129, TNK2, TOP2A, TPX2, TRIM59, TROAP, TTF2, TTK, TUBA1C, TUBB4B, TXNIP, UBALD2, UBE2C, UBE2S, UBXN11, UCP2, USP13, USP19, WARS2, WBP1, WDPCP, WEE1, ZBTB5, ZNF165, ZNF785

Column: 12885_2021_8839_MOESM2_ESM.xlsx-Table_S5-Table_S5_Correlation_of_upregulated_genes_Table_S3_with_FOXM1_FPKM
Genes (148): ARHGAP11A, ASPM, ASPSCR1, ATAD2, ATP5MC1, ATP6V0E2, BAG2, BIRC5, BSPRY, BUB1, C9orf40, CBX1, CBX5, CCDC14, CCDC34, CCNA2, CCNB1, CCNB2, CDC20, CDC25B, CDCA8, CDK4, CDKN3, CENPF, CENPM, CEP55, CHTF18, CKAP2L, CKAP5, CLUH, CSE1L, DDX11, DTYMK, ERGIC1, FANCG, FOXRED2, GART, GBGT1, GLB1L, H1-3, H1-5, H2AC11, H2AC12, H2AC13, H2AC14, H2AC16, H2AC21, H2AC25, H2AC4, H2AC8, H2BC10, H2BC11, H2BC13, H2BC18, H2BC4, H2BC5, H2BC7, H2BC8, H2BC9, H3C10, H3C11, H3C14, H3C7, H3C8, H4C1, H4C13, H4C4, H4C9, HADH, HAGHL, HELLS, HMBS, HMGB2, HOXA10, HYI, ID3, ITPRIPL1, KIF11, KIF18B, KIF20A, KIF22, KIF23, KIFC1, KNSTRN, KNTC1, KRTCAP3, LBR, LMNB1, MAGEH1, MARS2, MCM8, MKI67, MOCS2, MRPS2, MTHFD1, NCAPD2, NCAPD3, NCAPG, NEK2, NME1, NME4, NOP56, NUDT15, NUP155, PCYOX1L, PDZD11, PFAS, PGRMC1, PHF7, PLK1, POLD2, PRC1, PRDX2, PRR3, PSMA5, PSRC1, RCCD1, RFC5, RNASEH2C, SAPCD2, SHMT1, SIGMAR1, SKA3, SLC16A1, SLC25A37, SLC29A1, SMIM10, SNRNP35, SPAG5, SPC24, SSBP1, TACC3, TAF6, TCF19, TENT4A, TIE1, TIMELESS, TMEM106C, TMEM97, TOP2A, TPX2, TRAP1, TROAP, TTF2, UBE2C, UNG, UQCC2, ZC3HAV1L
